Paper: PMC13651358
Gene lists read by software from the paper's tables and supplementary files (Rummagene). Names were converted to human gene symbols, whatever the organism studied; row order is not kept.

Column: v1.xml-Table_2-Gene
Genes (7): COL5A1, MMP3, COL3A1, VEGFA, COL12A1, ACAN, DCN
